Gene lists read by software from the paper's tables and supplementary files (Rummagene). Names were converted to human gene symbols, whatever the organism studied; row order is not kept.

Genes (40): APCS, APOA2, B4GALT1, BLVRB, C1QA, C1QB, C1QC, C3, C4B, CA1, CA3, CD93, CFH, CKM, COL3A1, CST3, FGA, FGB, FGG, FGL1, GSTM1, HP, HPX, ILK, ITIH3, LBP, LRG1, ORM1, ORM2, PLEK, PNP, PPBP, PRDX6, PRG4, PVALB, SAA4, SERPINA7, TLN1, TUBB1, UBE2N
Column: mmr-17-01-0093.nxml--Gene_symbol
Caption: 47 proteins, 22 were upregulated and the remainder were downregulated in the CUMS group (**Table I**)  Significant differentially expressed proteins identified by an iTRAQ coupled with LC-MS/MS methodAPOA2CST3PPBPC1QAILKPNPPLEKMUP20TUBB1C1QBCKMC1QCCD93PRDX6GSTM1FGBTLN1BLVRBCA1CA3B4GALT1UBE2NPVALBOBP1ACFHSAA4C4BPRG4C3FGL1SERPINA3NSERPINA3MCOL3A1FGGIGLV1FGALBPHPXITIH3SERPINA7ORM1LRG1APCSORM2SERPINA1EHP

Paper: PMC5780173
